Paper: PMC7348953
Source: Rummagene, which extracts columns of genes from supplementary tables. Genes are given as human symbols even where the study used another organism, and not in the table's order.

Column: ijms-21-04272.nxml--Unnamed_1
Caption: of all CCs have at least one mutation within the Wnt signaling pathway [108] (**Table 3**)  Canonical and non-canonical Wnt/β-catenin signaling pathway alterations in Cervical Squamous Cell Carcinoma and Endocervical Adenocarcinoma. The Cancer Genome Atlas (TCGA), Firehose Legacy. Wnt/β-catenin KEGG Pathway (150 genes). AMP = amplification, HOMDEL = homozygous deletion, Mut = mutatedGeneFZD6DVL3PRKACAMMP7MYCNKD2SENP2TBL1XR1TP53
Genes (9): NKD2 MMP7 TBL1XR1 PRKACA TP53 MYC FZD6 DVL3 SENP2
